Paper: PMC7878898
Gene lists read by software from the paper's tables and supplementary files (Rummagene). Names were converted to human gene symbols, whatever the organism studied; row order is not kept.

Column: 41598_2020_Article_79331.nxml--No
Caption: No pathogenic variants were detected in MUC1 and SEC6lA1 in any of the patients. 1**2**  Detected variants and corresponding clinical outcomeF1F2F3F4F5F6F7F8F9F10F11F12F13
Genes (10): F8, F7, F2, F5, F9, F3, F12, F10, ATP5PF, F11
